Paper: PMC10893843
Gene lists read by software from the paper's tables and supplementary files (Rummagene). Names were converted to human gene symbols, whatever the organism studied; row order is not kept.

Column: sj-docx-1-ict-10.1177_15347354231226126.docx-0-Gene_name
Genes (6): CDH2, CDH1, VEGFA, TWIST1, VIM, GAPDH
